Paper: PMC2533023
Gene lists read by software from the paper's tables and supplementary files (Rummagene). Names were converted to human gene symbols, whatever the organism studied; row order is not kept.

Column: 1471-2164-9-376-S2.xls-Supp_Table1_102507-Symbol
Caption: Among the 54,1**2**  Additional File 2List of genes for which expression was increased or decreased two-fold or greater  Click here for file
Genes (349): STAT4, NAV3, SOCS2, EEA1, ZBTB10, ST8SIA4, PDRG1, NR1D2, NTRK3, GADD45B, USP36, AHR, PLPP3, PHLDA1, BABAM2, ATP8B1, CDKN2AIP, AREG, CXCL1, TNFAIP3, HCFC2, STC1, LIG4, GREM1, ARL5B, IL6, RRAGD, NPC1, RNF103, FOS, BEX2, MYC, KLHL24, GEM, H1-2, FGF2, CYLD, YAP1, NUAK2, HSPA1B, FGG, SQSTM1, MOSPD1, FST, FOSL1, H2BC21, RSRC2, CHIC2, NECAP2, NFKBIE, GATA6, FNIP1, NRP2, TNFRSF12A, ZFP36, CLDN1, IER3, IFRD1, WHAMM, SMOX, ZBTB21, RRN3, KLF4, DDIT3, NEXN, CCNL1, SYNE1, GDF15, INF2, RRAGC, HBEGF, PRDM1, PI4K2A, LXN, SH2D5, TERF2IP, PLGRKT, DHRS2, UAP1L1, ZNF165, OXTR, PPP1R15A, KCNJ2, SPRY4, MAFF, BHLHE40, ZNF79, OSTM1, BCAR3, H2AC6, EPHA2, IKZF5, NEU1, C6orf141, NHS, TLE4, TP53RK, BCL6, UTP25, BCL2L11, ELL2, CDCP1, LURAP1L, SPAG9, TSC22D2, CCDC50, EPC1, DNMBP, CCN1, SNAPC1, EGR4, NR4A1, RSF1, SIRT1, JMJD1C, ARID5B, EGR2, FOSL2, NR1D1, SOD2, CLK1, HELQ, UPF3B, SLC40A1, NAV2, INTS6, CERT1, SAT1, GRIN2B, PDP1, SAMD4A, NEDD4L, JUN, ETS1, HAS2, DUSP6, PSPC1, H4C14, MKLN1, TRIB1, FLCN, FOSB, BTG2, HMOX1, LRRC8C, LARP1B, VCPKMT, CD55, ZFC3H1, SNAP25, PIM3, COL5A1, BCAN, LIMA1, TMEM156, RIT1, CXCL2, RBBP6, CCN2, NKX3-1, HSPA6, DUSP1, IER2, KLF6, ADRB2, JUNB, HSPA1A, KDM6B, RLIM, VAV3, H1-0, MCL1, H2AC18, YTHDC1, LYST, NR4A2, DUSP5, FIGN, CITED2, TFAP2C, C11orf68, MCTP1, IRAK2, PLAU, SPIRE1, TM4SF20, NOCT, SYDE2, RNF213, DAPK1, ING1, NHSL1, MAP2K3, COQ10B, EBF1, ATF3, CSRNP1, HIVEP1, NABP1, HAPSTR1, RLF, HMGA2, ELF1, KLF10, PLAUR, CXCL8, PRSS23, BIRC3, IRS2, ALS2, UGCG, NFKBIA, TMEM158, CXADR, TSC22D1, RASAL2, FRMD6, STC2, ATOSA, STX1A, CPEB4, DNAJB9, GIGYF2, CYP4F3, FAM24B, CSGALNACT2, LATS2, ZNF654, DUSP10, ETNK1, MYOCD, ADM, SKIL, RASSF1, WDR20, GADD45A, COXFA4L3, BDNF, MXD1, AFF4, EGR1, TNFRSF10B, RIOK3, IL24, PER1, IL11, ANKRD10, C3orf52, YRDC, SOCS3, HERC4, NUP58, PPP4R3B, CDH1, DOCK4, CCDC68, NT5E, NFIL3, DDX10, VPS37B, RASEF, SERPINE1, KDM5B, COL4A6, KDM6A, PLIN2, TFPI, GNPDA1, EREG, DNAJC12, BCL10, STARD13, BACH1, DLX2, FAM241A, ESF1, KDELR2, PALM2AKAP2, AFG2B, PPP1R10, PHC3, LY6K, B3GNT5, ANKRD12, CHD2, ZC3H12C, SLC4A7, SNX5, PTGS2, SMURF2, HERPUD1, DNAAF5, ABHD2, H4C8, SETX, CCL20, NR4A3, NFAT5, MAP2K6, RND3, SPRY2, MITF, STX3, HSPB8, CPEB2, ZNF638, FN1, BTG1, SGK1, PCDH9, XRN1, VEGFC, DAAM1, HRH1, SPHK1, COL1A1, SUN1, TXNRD1, COTL1, SEC24A, FOXD1, SERTAD1, PMAIP1, FA2H, FJX1, EPAS1, TUFT1, RNASE4, CXCL5, RGS2, RUNX2, DAW1, PPM1D, AKR1C2, EMP1, BICD1, NCEH1, GNAI1, PTHLH, RMND5A, ZFY, ABL2, ZMYM5, VGF, TFPI2, TIPARP, HIVEP2, OSER1, CXCL3

Column: 1471-2164-9-376.nxml--Gene_Symbol
Caption: was further corroborated with previously noted results from experiments using human cells/cell lines (Table **2**)  Validation of the microarray data from crocidolite-treated human A549 cellsEGR1ATF3c-JunJunBIL8TP53SOD2HMOX1c-mycCDKN1A
Genes (60): GEM, MXD1, STC1, NTRK3, VAV3, PER1, DAPK1, FOSB, KLF6, DUSP10, ZBTB10, EGR1, ATF3, GDF15, IL11, MAFF, COL5A1, HAS2, CITED2, STAT4, PPP1R15A, TNFAIP3, PTGS2, BCL2L11, TM4SF20, NR4A2, H4C8, DDIT3, DUSP6, MAP2K6, ST8SIA4, CDH1, RNASE4, DHRS2, IL6, BABAM2, SLC40A1, JUN, CXCL1, CYP4F3, NRP2, FST, ARID5B, CXCL2, SPRY2, PCDH9, MCL1, LXN, FNIP1, H2BC21, IRAK2, FN1, IL24, PRSS23, CXCL8, NR4A3, FOS, SYNE1, MCTP1, FGG

Column: 1471-2164-9-376.nxml--Gene
Genes (7): EGR1, TP53, HMOX1, CXCL8, SOD2, CDKN1A, ATF3
